Gene lists read by software from the paper's tables and supplementary files (Rummagene). Names were converted to human gene symbols, whatever the organism studied; row order is not kept.

Genes (1366): AAK1 ABHD14A ABHD17A ABHD2 ABHD5 ABI3 ABLIM1 ACADVL ACAP1 ACAP2 ACAT2 ACSL1 ACSL4 ACTB ACTG1 ACTR2 ADA2 ADAM15 ADAM17 ADAP1 ADAP2 ADCY7 ADGRE2 ADGRE5 ADH5 ADISSP AGO4 AGPAT2 AGTPBP1 AGTRAP AHNAK AHR AIF1 AIP AKAP13 AKR1A1 AKTIP ALDH2 ALDH3B1 ALOX5 ALOX5AP AMPD2 ANAPC16 ANKRD12 ANKRD36 ANKRD36B ANKRD36C ANP32B ANP32E ANPEP ANXA1 ANXA2 ANXA2R ANXA4 ANXA5 AOAH AP1B1 AP1S2 AP2A1 AP2S1 APAF1 APLP2 APOBEC3A APOBR APOLD1 APPL1 APRT AQP3 ARAP1 ARF3 ARGLU1 ARHGAP24 ARHGAP26 ARHGAP27 ARHGDIB ARHGEF1 ARID1A ARID3A ARID4B ARID5B ARL4C ARL6IP1 ARPC1B ARPC3 ARPC4 ARPC5 ARRB1 ARRB2 ASAH1 ASAP1 ASF1A ASGR1 ASXL1 ATG16L2 ATG3 ATOSB ATOX1 ATP11A ATP1B3 ATP5F1E ATP5MJ ATP5PB ATP6AP1 ATP6AP2 ATP6V0A1 ATP6V0B ATP6V0C ATP6V0D1 ATP6V0E2 ATP6V1A ATP6V1B2 ATP6V1F ATP8B2 AZI2 B2M BACH1 BASP1 BATF BAZ2B BCL11B BCL2 BCL2A1 BCL6 BEX3 BICD2 BID BIN1 BIN2 BIRC3 BLOC1S1 BLOC1S4 BLVRA BLVRB BMP2K BNIP2 BNIP3L BRD2 BRI3 BST1 BST2 BTF3 BTG1 BTK BTN3A1 BTN3A2 BUB3 C12orf57 C12orf75 C19orf38 C1orf162 C1orf56 C3AR1 C5AR1 C9orf72 CACUL1 CALHM6 CALM1 CALM2 CALML4 CAMK1 CAMK4 CAMKK2 CANX CAP1 CAPG CAPNS1 CAPZA2 CASK CASP1 CASP8 CAST CAT CBL CBX5 CCDC107 CCDC141 CCDC66 CCDC88A CCDC88B CCDC91 CCL5 CCND2 CCNDBP1 CCNI CCNL2 CCNY CCR1 CCR2 CCR4 CCR7 CD14 CD163 CD1D CD2 CD247 CD27 CD28 CD300A CD300E CD300LF CD302 CD33 CD36 CD3D CD3E CD3G CD4 CD47 CD5 CD52 CD55 CD63 CD68 CD7 CD74 CD81 CD86 CD8B CD93 CD96 CDA CDC25B CDC42 CDC42EP3 CDC42SE2 CDK2AP1 CDKN1B CDKN1C CEBPA CEBPB CEBPD CELF2 CENPC CEP170 CFAP97 CFD CFL1 CFP CHCHD10 CHD2 CHD3 CHMP7 CHP1 CHPT1 CHST15 CHURC1 CIITA CIMAP1B CIRBP CKAP4 CLDND1 CLEC12A CLEC2B CLEC2D CLEC4A CLEC4E CLEC7A CLN5 CLTC CMC1 CMC2 CMIP CMTM6 CMTM8 CNOT6L CNPY3 CNST COLGALT1 COMMD6 COMT COPA CORO1B CORO1C COTL1 COX11 COX7B CPD CPPED1 CPQ CPT1A CPVL CR1 CREB5 CREG1 CRIP1 CRTAP CRYBG3 CSF1R CSF2RA CSF3R CST3 CSTA CSTB CTBP2 CTLA4 CTNNA1 CTSB CTSD CTSH CTSL CTSS CTSW CTSZ CUTA CUX1 CWF19L2 CX3CR1 CXCL16 CXCR3 CYB5R4 CYBA CYBB CYFIP1 CYLD CYP1B1 CYP27A1 CYRIA CYTH4 DAPP1 DAZAP2 DBF4 DBNL DBP DCAF7 DDAH2 DDHD1 DDX17 DDX21 DDX24 DENND3 DENND5A DGKA DHPS DIAPH2 DICER1 DIMT1 DMXL2 DNAJC13 DNMT1 DOCK2 DOCK5 DOK3 DPP7 DPYD DPYSL2 DSE DST DUSP1 DUSP16 DUSP23 DUSP6 DYNLRB1 DYNLT1 EED EEF1A1 EEIG1 EFHD2 EHBP1L1 EIF1AY EIF3D EIF3F EIF3G EIF4A1 EIF4EBP1 EIF4G2 EMILIN2 EML4 ENTPD1 ENY2 EPB41 EPB41L3 EPC1 EPHB6 EPN1 EPSTI1 ERGIC1 ERGIC2 ERH ERICH1 ETS1 ETS2 EVI2A EVI2B EVI5 EVL EZR F13A1 F5 FAM107B FAM120A FANK1 FAR1 FAS FBP1 FBXL16 FBXL5 FCER1G FCGR1A FCGR2A FCGR2B FCGR3A FCGRT FCMR FCN1 FERMT3 FES FEZ2 FGD2 FGD4 FGFR1OP2 FGL2 FGR FHIP2A FHIT FKBP15 FKBP1A FLNA FLOT1 FLOT2 FLT3LG FMNL1 FNBP4 FNDC3B FOS FOSL2 FOXO1 FOXP3 FPR1 FRAT2 FRG1 FRY FTH1 FTL FUOM FUT8 FXYD1 FXYD2 FXYD5 FYN GABARAP GABARAPL2 GALNT1 GAPDH GAPT GARRE1 GAS7 GASK1B GATA3 GBP5 GCA GCC2 GCHFR GCNT4 GDI2 GIMAP1 GIMAP5 GIMAP7 GIMAP8 GIT2 GLCCI1 GLIPR1 GLIPR2 GLOD4 GLUL GNAI2 GNAQ GNB1 GNB2 GNB4 GNB5 GNG5 GNLY GNS GOLGA8A GON4L GPBAR1 GPCPD1 GPR174 GPR183 GPR65 GPS2 GPX4 GRB2 GRINA GRK2 GRK3 GRN GSAP GSN GSTK1 GSTO1 GSTP1 GTF2I GTF3C6 GYG1 GYPC GZMA GZMK H1-2 H1-3 H1-4 H3-3A H4C3 HACD1 HACD4 HADHA HAPLN3 HCK HCST HDAC9 HELB HELLS HERC5 HERPUD1 HEXB HEXIM1 HGSNAT HHEX HIBCH HIF1A HINT1 HIPK1 HIPK3 HK3 HLA-A HLA-C HLA-DMA HLA-DMB HLA-DPA1 HLA-DPB1 HLA-DQA1 HLA-DRA HLA-DRB1 HLA-E HM13 HMGN1 HMOX1 HNMT HNRNPA1 HNRNPF HNRNPH1 HNRNPH2 HOMER3 HOPX HOXB2 HPGD HRH2 HSBP1 HSD17B11 HSP90B1 HSPA6 HSPA8 HVCN1 ICA1 ICAM3 ICOS ID2 ID3 IER3 IER5 IER5L IFI30 IFIT2 IFITM1 IFITM2 IFITM3 IFNGR1 IFNGR2 IGFBP7 IGSF6 IKZF2 IL10RB IL13RA1 IL15 IL16 IL17RA IL18 IL2RA IL2RG IL32 IMP3 IMPA2 IMPDH1 INPP4B INPP5D INSIG1 IPCEF1 IQGAP1 IRAG2 IRAK3 IRF2BP2 IRF3 IRF8 IRF9 IRS2 ISCU ISG15 ISG20 ITGA5 ITGA6 ITGAL ITGAM ITGAX ITGB1 ITGB2 ITGB7 ITK ITM2A ITM2B ITPRIPL2 JAK1 JAK2 JAML JDP2 JMJD1C JUN JUNB KCNE3 KCTD12 KDM1B KIAA0513 KIAA0586 KIAA0930 KIF2A KLF10 KLF12 KLF2 KLF4 KLF6 KLRG1 KRR1 KYNU LACTB LAIR1 LAIR2 LAMP2 LAMTOR1 LAMTOR2 LAMTOR4 LAMTOR5 LAP3 LAPTM4A LAPTM5 LAT LAT2 LBH LCK LCP1 LDHB LEF1 LEPROT LEPROTL1 LGALS1 LGALS2 LGALS3 LGALS9 LILRA1 LILRA2 LILRA5 LILRB1 LILRB2 LILRB3 LILRB4 LIMA1 LIMD2 LIME1 LIPA LMO2 LMO4 LPCAT2 LPGAT1 LPIN1 LRBA LRP1 LRRC25 LRRFIP1 LRRK2 LST1 LTA4H LTB LTB4R LTBR LUC7L3 LY86 LY9 LY96 LYAR LYL1 LYN LYST LYZ MACROH2A1 MAD1L1 MAF MAFB MAGEH1 MAL MAN1A2 MAN2B1 MANBA MAP2K3 MAP3K11 MAP3K2 MAP3K20 MAP3K3 MAP3K8 MAPK1 MAPK13 MAPK14 MARCKS MAST4 MATK MBNL1 MBOAT7 MCOLN1 MCTP1 MCUB MDH1 MEAF6 MED10 MED13L MEF2A MEF2C MEFV MEGF9 MEI1 METRNL METTL9 MFSD1 MGST1 MICU1 MIDN MIF MIS18BP1 MLLT3 MNDA MOB1A MPEG1 MPHOSPH8 MPP1 MPRIP MS4A6A MS4A7 MSI2 MSN MSR1 MSRB1 MSRB2 MT-ATP6 MT-CO1 MT-CO2 MT-CO3 MT-CYB MT-ND1 MT-ND2 MT-ND3 MT-ND4 MT-ND5 MTERF4 MTPN MTRFR MTSS1 MXD1 MYADM MYD88 MYDGF MYL12A MYL6 MYO15B MYO1F MYO1G MYO9B MYOF MZT2A MZT2B N4BP2L2 NAA38 NAAA NABP1 NACC2 NADK NAGA NAGK NAIP NAMPT NAP1L4 NBEAL2 NBPF14 NBPF19 NCF1 NCF2 NCK2 NCKAP1L NCOA4 NCOR2 NDFIP1 NDUFB2 NECAP2 NFAM1 NFE2 NFIA NFKBIA NFKBIZ NGRN NHSL2 NICOL1 NIN NINJ1 NINJ2 NKG7 NLRC3 NLRP3 NME2 NME3 NOP53 NOTCH2 NPC2 NPL NPM1 NRG1 NRGN NRIP1 NSD3 NSMCE3 NUDT16 NUMB NUP214 NXF1 OAZ1 OAZ2 OCIAD2 ODF2L OGFRL1 OPTN ORMDL1 OSBPL11 OSBPL8 OSCAR OXNAD1 P2RY10 P2RY13 PABPC4 PAFAH1B3 PAK1 PAPOLA PARVG PASK PATJ PBXIP1 PCBP1 PCED1B PDE3B PDE7A PDK4 PEA15 PEBP1 PECAM1 PGD PGK1 PGLS PHACTR2 PHF1 PICALM PIK3AP1 PIK3CG PIK3IP1 PIK3R1 PILRA PIM1 PIM2 PKM PKN1 PLAAT3 PLAAT4 PLAC8 PLAUR PLBD1 PLCB1 PLCB2 PLCG2 PLCL1 PLEC PLEK PLEKHF1 PLEKHO1 PLIN3 PLK3 PLSCR1 PLSCR3 PLXDC2 PLXNB2 PLXNC1 PLXND1 PNISR PNPLA6 POLK POLR1D POLR1H POLR2L POU2F2 PPDPF PPM1F PPP1R15A PPP1R2 PPP1R35 PPP1R3F PPP1R9B PPP2R5C PPP3CA PPT1 PRAM1 PRCP PRDM1 PRDX2 PRDX5 PRELID1 PRIM1 PRKACA PRKAR1A PRKCD PRKCH PRMT2IP PRORP PRP4K PSAP PSEN1 PSIP1 PSMB8 PSMC5 PTAFR PTBP3 PTGES3 PTK2B PTMA PTMS PTP4A2 PTPN12 PTPN18 PTPN22 PTPN6 PTPRC PTPRE PTTG1 PTTG1IP PYCARD PYGL PYHIN1 QKI QPCT R3HDM4 RAB10 RAB11FIP1 RAB27A RAB31 RAB32 RAB33A RAB34 RAB3D RAB5IF RAC1 RAC2 RACK1 RAF1 RALB RAN RAP1B RAPGEF6 RARA RASA2 RASA3 RASGRP1 RASSF2 RASSF4 RB1 RBM38 RBM4 RBM47 RBMS1 RBP7 RCAN3 REL RELT RESF1 REXO2 RGCC RGL4 RGS18 RGS2 RHBDF2 RHOA RHOB RHOC RHOF RHOH RHOQ RIC3 RIN2 RIN3 RNASE6 RNASEH2B RNASEK RNF13 RNF130 RNF141 RNF144B RNF149 RNF181 RNF214 RNF24 RNH1 ROCK1 ROGDI RORA RP2 RPA2 RPL10 RPL10A RPL11 RPL12 RPL13 RPL14 RPL18 RPL18A RPL19 RPL24 RPL29 RPL3 RPL30 RPL32 RPL34 RPL35A RPL36 RPL41 RPL5 RPL6 RPL8 RPN1 RPS10 RPS12 RPS15 RPS15A RPS17 RPS18 RPS21 RPS23 RPS26 RPS27 RPS27A RPS27L RPS28 RPS29 RPS3 RPS4X RPS4Y1 RPS5 RPS6 RPS6KA3 RPS7 RPS8 RPSA RRAS RRBP1 RRN3 RSBN1L RTKN2 RTN3 RTN4 RUNX3 RXRA S100A10 S100A11 S100A12 S100A4 S100A6 S100A8 S100A9 S1PR4 SAMD9 SAMHD1 SAP30 SARAF SAT1 SBF2 SCAF11 SCARB2 SCIMP SCPEP1 SDCBP SEC11A SEC11C SEC14L1 SECISBP2 SECTM1 SELENOM SELENOW SELL SEMA4A SEPTIN1 SEPTIN2 SEPTIN6 SERF2 SERP1 SERPINA1 SERPINB1 SERPINB6 SESN3 SF1 SFXN1 SGK1 SH2B3 SH3BGRL SH3BP2 SH3YL1 SHTN1 SIDT2 SIGLEC10 SIPA1L1 SIRPA SIRPB1 SIRPG SIT1 SKAP1 SKAP2 SKP1 SLAMF1 SLC11A1 SLC12A9 SLC15A3 SLC16A3 SLC20A1 SLC24A4 SLC25A37 SLC25A6 SLC2A3 SLC2A4RG SLC2A6 SLC31A2 SLC38A1 SLC39A10 SLC43A2 SLC4A7 SLC7A7 SLC8A1 SLCO3A1 SLFN5 SMAD5 SMAP2 SMARCAD1 SMC3 SMCHD1 SMCO4 SMIM14 SNAP23 SNRPA1 SNRPN SNX10 SNX18 SNX2 SNX27 SNX3 SOD1 SOD2 SORT1 SOS2 SOX4 SPECC1 SPG11 SPI1 SPOCK2 SPOPL SPSB3 SPTAN1 SPTLC2 SRA1 SRGN SRP9 SRSF5 SRSF7 SSB SSH2 SSR2 SSR3 ST8SIA1 STAB1 STAG2 STAM STAT2 STAT6 STK4 STMN3 STMP1 STN1 STOM STX11 STX7 STXBP2 SUB1 SULF2 SULT1A1 SUMO2 SUSD3 SVIL SYK SYNE2 SYNGR2 SYTL1 TAGLN2 TALDO1 TAOK1 TAP1 TBC1D10C TBC1D4 TBC1D9 TBL1X TBXAS1 TCF4 TCF7 TCF7L2 TCIRG1 TECR TENT5A TERF2IP TESC TESPA1 TET2 TFEB TFEC TGFB1 TGFBI TGFBR2 THAP7 THEM4 THEMIS2 THOC3 TIAL1 TIGIT TIMP1 TIMP2 TKT TLE5 TLK1 TLN1 TLR1 TLR2 TLR4 TLR8 TMC6 TMED4 TMEM106C TMEM123 TMEM127 TMEM170B TMEM176A TMEM176B TMEM204 TMEM205 TMEM223 TMEM238 TMEM71 TMT1A TNF TNFAIP2 TNFAIP8 TNFRSF18 TNFRSF1A TNFRSF1B TNFRSF25 TNFRSF4 TNFSF10 TNFSF13 TNFSF13B TNIK TNRC18 TOX TPI1 TPM3 TPP1 TPR TRABD2A TRAF1 TRAF3IP3 TRAF5 TRAK2 TRAPPC5 TRAT1 TREM1 TRIB2 TRIM38 TRIM44 TRIM59 TRIM8 TSPO TSTD1 TTC19 TTC39C TTN TTYH3 TUBA1A TUBA1B TULP4 TUT4 TUT7 TXNDC17 TXNIP TYMP TYROBP U2AF1L4 UBASH3A UBE2D1 UBE2D2 UBE2E3 UBE2J1 UBE2R2 UBXN1 UFSP2 UGP2 UNC119 UNC93B1 URI1 USP15 USP3 USP34 UXS1 VAMP8 VASP VCAN VCL VIM VMA21 VMP1 VNN2 VPS35 VSIR VSTM1 WARS1 WASF2 WASHC4 WDFY2 WDFY3 WDR11 WSB1 XBP1 YBX3 YPEL3 YWHAH ZAP70 ZBTB24 ZBTB38 ZBTB7A ZDHHC7 ZEB2 ZFAND5 ZFHX3 ZFP36 ZFP36L1 ZFYVE16 ZNF101 ZNF106 ZNF217 ZNF385A ZNF467 ZNF688 ZNF737 ZRANB2 ZSWIM6 ZYX
Column: pnas.2221007120.sd06.xlsx-Treg-Unnamed_0
Caption: Dataset S06 (XLSX)  Click here for additional data file

Genes (1278): A1BG AAK1 ABCF1 ABHD14A ABHD17A ABHD5 ABTB1 ACAP1 ACAP2 ACSL1 ACTN1 ACTN4 ACTR2 ADA2 ADAM8 ADAP2 ADGRE2 ADGRG1 ADH5 ADIPOR1 ADISSP ADRB2 AFF4 AGAP1 AGFG1 AGPAT2 AHNAK AHR AIF1 AKNA AKR1C3 AKT3 ALDH2 ALDH3B1 ALOX5 ANKRD28 ANKRD36 ANPEP ANXA1 ANXA2 ANXA2R ANXA5 ANXA6 AOAH AP1S2 AP2A1 AP2S1 APAF1 APLP2 APMAP APOBEC3A APOBEC3C APOBEC3G APP AQP3 ARAP1 ARAP2 ARF5 ARF6 ARHGAP21 ARHGAP24 ARID3A ARIH2 ARL4C ARMH1 ARPC1B ARPC3 ARPC5 ARPC5L ARRB1 ARRB2 ARRDC3 ASAH1 ASAP1 ASGR1 ASXL1 ATG16L2 ATG3 ATM ATOX1 ATP11A ATP2A3 ATP2B1 ATP2B4 ATP5F1E ATP6V0A1 ATP6V0B ATP6V0C ATP6V0D1 ATP6V1B2 ATP6V1F B2M BACH1 BASP1 BATF BAZ2B BCKDK BCL11B BCL2A1 BCL6 BCL7C BCL9L BCR BEX4 BHLHE40 BID BIN1 BIN2 BIRC3 BLOC1S6 BLVRA BLVRB BMP2K BNIP2 BNIP3L BOD1L1 BRD2 BRI3 BST1 BTG2 BTK BTN3A1 BTN3A2 BTN3A3 BUB3 C12orf57 C12orf75 C16orf54 C19orf38 C1orf162 C1orf21 C1orf56 C3AR1 C5AR1 C6orf62 C9orf72 CA5B CALHM6 CALM1 CALM2 CALM3 CALML4 CALR CAMK1 CAMK2N1 CAMKK2 CAPG CAPZA2 CARD16 CARS2 CASP1 CASP8 CAT CBL CBLB CCDC107 CCDC85B CCDC88A CCDC88C CCL4 CCL5 CCND2 CCND3 CCNI CCNY CCR1 CCR2 CCR7 CCS CCSER2 CD14 CD163 CD1D CD2 CD226 CD247 CD27 CD300A CD300E CD300LF CD302 CD320 CD33 CD36 CD3D CD3E CD3G CD4 CD40LG CD44 CD47 CD48 CD5 CD52 CD53 CD55 CD6 CD68 CD69 CD74 CD81 CD86 CD93 CD96 CD99 CDA CDC25B CDC42SE1 CDC42SE2 CDK2AP1 CDK2AP2 CDKN1C CEBPA CEBPB CEBPD CEP170 CEP78 CERT1 CFAP97 CFD CFH CFLAR CFP CHCHD10 CHD2 CHD3 CHP1 CHST12 CHST15 CIAO2A CIITA CIMAP1B CLCN7 CLEC12A CLEC2B CLEC2D CLEC4A CLEC4E CLEC7A CLIC3 CLN5 CLTA CLTC CMC1 CMTM6 CMTM7 CNOT6L CNPY3 COLGALT1 COMT CORO1C COTL1 COX5A COX5B COX6B1 COX8A CPPED1 CPVL CR1 CRBN CREB5 CREG1 CRTAP CSF1R CSF2RA CSF2RB CSF3R CST3 CST7 CSTA CSTB CTBP1 CTBP2 CTSA CTSB CTSC CTSD CTSH CTSL CTSS CTSW CTSZ CUX1 CX3CR1 CXCL16 CXCR3 CYBB CYFIP1 CYFIP2 CYP1B1 CYP27A1 CYRIA CYSLTR1 CYTH1 DAPP1 DCP2 DDIT4 DDX24 DDX5 DDX6 DEF8 DENND2D DENND3 DENND4C DENND5A DGKA DHRS7 DICER1 DIP2A DMXL2 DNAJC1 DNAJC8 DNPH1 DOCK2 DOCK5 DOK3 DPYD DPYSL2 DSE DST DSTN DUSP1 DUSP2 DUSP6 DYRK2 EAF2 ECHDC2 EDEM3 EEF1B2 EEF2 EFHD2 EHBP1L1 EHD1 EIF1AX EIF1AY EIF2AK4 EIF2S3 EIF3H EIF3K EIF3L EIF4A1 EIF4A2 EIF4E2 EIF4E3 EIF4EBP1 ELF1 ELOB EMB EMILIN2 EML4 ENO1 ENPP4 ENTPD1 EOMES EPB41L3 ETS1 ETS2 ETV6 EVI2A EVI2B EVI5 EVL F13A1 F2R FAM107B FAM110A FAM120A FBP1 FBXL5 FBXO32 FBXW5 FCER1G FCGR1A FCGR2A FCGR3A FCGRT FCHSD2 FCN1 FCRL6 FES FGD2 FGD4 FGFBP2 FGL2 FGR FKBP11 FKBP15 FKBP1A FLNA FOS FPR1 FRAT2 FTH1 FTL FUCA2 FUOM FUS FYB1 GAA GABARAP GADD45B GALNT10 GAPDH GAPT GAS7 GASK1B GBP5 GCA GCLM GDI2 GIMAP5 GIMAP7 GIMAP8 GK5 GLCCI1 GLIPR1 GLS GMEB1 GNAI2 GNAQ GNAS GNB2 GNB4 GNG10 GNG2 GNG5 GNLY GNS GOLGA8A GON4L GPBAR1 GPCPD1 GPR155 GPR65 GPR68 GPX4 GRAP2 GRB2 GRINA GRK2 GRK3 GRN GSN GSTO1 GSTP1 GTF2I GUK1 GZMA GZMB GZMH GZMM H1-10 H2AX H3-3A HACD4 HADHA HAVCR2 HCK HCLS1 HCST HDAC9 HEBP1 HEBP2 HERPUD1 HERPUD2 HEXB HHEX HIF1A HIPK2 HIPK3 HIVEP3 HK3 HLA-A HLA-B HLA-C HLA-DMA HLA-DMB HLA-DPA1 HLA-DQA1 HLA-DQA2 HLA-DQB1 HLA-DRA HLA-DRB1 HLA-DRB5 HLA-E HLA-F HM13 HMGN3 HMGN4 HMOX1 HMOX2 HNMT HOMER3 HOPX HPCAL1 HRH2 HSBP1 HSD17B11 HSP90AA1 HSPA6 HSPE1 HVCN1 ID2 ID3 IER3 IER5 IER5L IFI30 IFITM1 IFITM3 IFNAR1 IFNGR1 IFNGR2 IGF2R IGSF6 IKZF1 IKZF3 IL10RB IL13RA1 IL17RA IL18 IL2RB IL2RG IL32 IL6R IL6ST IL7R IMPA2 IMPDH1 INPP4A INSIG1 IQGAP1 IRAK3 IRF5 IRF8 IRS2 ITGAL ITGAX ITGB1 ITGB2 ITGB7 ITK ITM2A ITM2B ITPRIPL2 JAK2 JAK3 JAKMIP2 JAML JDP2 JMJD1C JPT1 JUN JUNB KCNA3 KCNAB2 KCNE3 KCNK6 KCNQ1 KCTD12 KDELR1 KDM1B KDM4C KIAA0513 KIAA0930 KIF21A KLF10 KLF12 KLF2 KLF4 KLHDC4 KLHL5 KLRD1 KLRF1 KLRG1 KLRK1 KYNU LACTB LAIR2 LAMP2 LAMTOR1 LAMTOR4 LAP3 LAPTM4A LAPTM5 LAT LAT2 LAX1 LBH LCK LDHB LEF1 LGALS2 LGALS3 LGALS9 LILRA1 LILRA2 LILRA5 LILRB2 LILRB3 LIMD2 LIME1 LIMS1 LIPA LITAF LIX1L LLGL2 LMO2 LPAR6 LPCAT1 LPCAT2 LPIN1 LRBA LRCH3 LRP1 LRRC25 LRRFIP1 LRRK2 LST1 LTA4H LTAP1 LTB LTBP4 LTBR LY86 LY9 LY96 LYAR LYL1 LYN LYST LYZ M6PR MACF1 MACROH2A1 MAF MAFB MAL MAN2B1 MANBA MAP3K1 MAP3K2 MAP4K4 MARCKS MAT2A MATK MBD2 MBNL1 MBOAT7 MBP MCL1 MCOLN1 MCRIP2 MCTP1 MCTP2 MDFIC MED30 MEF2A MEF2C MEFV MEGF9 METRNL MFSD1 MFSD12 MGAT1 MGAT4A MGST1 MIS18BP1 MKRN1 MLLT6 MNDA MOB1A MPEG1 MPP1 MPRIP MRPL10 MRPL52 MRPS24 MS4A4A MS4A6A MS4A7 MSRB1 MT-ATP6 MT-ATP8 MT-CO1 MT-CO2 MT-CO3 MT-CYB MT-ND1 MT-ND2 MT-ND3 MT-ND4 MT-ND4L MT-ND5 MTSS1 MX2 MXD1 MXRA7 MYADM MYBL1 MYD88 MYL12A MYL12B MYO15B MYO6 MYOF NAAA NACA NADK NAE1 NAGA NAGK NAIP NAMPT NAP1L1 NAPRT NBDY NCALD NCAM1 NCF1 NCF2 NCF4 NCOA4 NCOA7 NDUFB5 NDUFS7 NELFCD NFAM1 NFATC2 NFATC3 NFE2 NFE2L2 NFIA NFKB1 NFKBIZ NHERF1 NICOL1 NIN NINJ1 NKG7 NLRC3 NLRP3 NME2 NMT2 NOP56 NOSIP NOTCH2 NPC1 NPC2 NPL NPRL2 NRG1 NRGN NSG1 NUCKS1 NUDT16 NUMB NUP214 NUTF2 OAS1 OASL OAZ1 OAZ2 ODF2L OFD1 OGFRL1 OGT OPTN ORAI1 ORAI2 OS9 OSBPL11 OSCAR P2RY13 P2RY8 PABPC1 PABPC4 PAK1 PAK2 PAM PARP14 PARP15 PARP8 PARVB PARVG PASK PATL2 PAXBP1 PAXX PCID2 PCNX2 PCSK7 PDK4 PDXK PDZD4 PECAM1 PELI1 PFDN5 PFKL PFN1 PGD PGK1 PGLS PHC2 PHC3 PIEZO1 PIK3AP1 PILRA PIM1 PIM3 PIP4K2A PIP4P2 PITPNC1 PKM PKN2 PLAAT4 PLAC8 PLAUR PLBD1 PLCB1 PLCG1 PLCG2 PLD3 PLEK PLEKHA1 PLEKHA5 PLEKHF1 PLEKHG3 PLEKHO1 PLIN3 PLP2 PLSCR1 PLXDC2 PLXNB2 PLXNC1 PNKP POLD4 POLE4 POLR3GL POU2F2 PPM1F PPM1K PPP2R2B PPP2R5C PPT1 PRAM1 PRCP PRDM1 PRDX1 PRDX2 PRELID1 PRF1 PRKACA PRKAR1A PRKCD PRKCH PRKCQ PRMT2 PROK2 PRR5L PRSS23 PSAP PSIP1 PSMB8 PSMB9 PSMC1 PSME4 PTAFR PTCH1 PTGDR PTGER2 PTGER4 PTPN18 PTPN22 PTPN4 PTPN6 PTPN7 PTPRA PTPRC PTRHD1 PTTG1IP PURA PYCARD PYGL PYHIN1 PYROXD2 PYURF QKI RAB10 RAB11FIP1 RAB24 RAB29 RAB31 RAB32 RAB34 RAB37 RAB3D RAB5IF RAC1 RAC2 RACK1 RAD51C RALB RALGDS RAP1B RARA RASAL3 RASGRP1 RASSF1 RASSF2 RASSF4 RB1 RBL2 RBM47 RBP7 RBPJ RCAN3 RESF1 RGS10 RGS18 RGS2 RGS9 RHOA RHOB RHOF RHOG RHOQ RILPL2 RIN2 RIN3 RIOK3 RIPOR2 RNASE6 RNASEK RNASET2 RNF115 RNF125 RNF13 RNF130 RNF141 RNF144B RNF149 RNF167 RNF19A RNF213 RNH1 RORA RPA2 RPL11 RPL12 RPL23A RPL27A RPL29 RPL3 RPL32 RPL36AL RPL37A RPL8 RPLP0 RPLP1 RPN1 RPS13 RPS14 RPS24 RPS27 RPS29 RPS3 RPS3A RPS4Y1 RPS6KA4 RPS8 RPS9 RPSA RRAS RSL1D1 RTN3 RTN4 RUNX3 RXRA S100A11 S100A12 S100A6 S100A8 S100A9 S1PR1 S1PR5 SAMD3 SAMHD1 SAR1A SAT1 SBK1 SCARB2 SCIMP SCLT1 SCML4 SCO2 SCPEP1 SDCBP SEC11A SEC14L1 SECTM1 SELENOK SELENOT SELENOW SEMA4A SEPTIN1 SEPTIN7 SERINC5 SERP1 SERPINA1 SERPINB1 SESTD1 SF3A2 SFT2D1 SFXN1 SGK1 SH2B3 SH2D1A SH2D2A SH3BGRL SH3BP5 SHFL SHKBP1 SHTN1 SIGIRR SIGLEC10 SIRAL2 SIRPA SIRPB1 SIT1 SKAP1 SKAP2 SLAMF1 SLAMF6 SLAMF7 SLC11A1 SLC15A3 SLC16A3 SLC24A4 SLC25A3 SLC25A37 SLC25A5 SLC25A6 SLC2A6 SLC31A2 SLC38A1 SLC40A1 SLC43A2 SLC4A7 SLC7A7 SLC8A1 SLFN12L SLFN5 SMAD7 SMAP2 SMARCA2 SMARCE1 SMCO4 SNN SNRPA1 SNRPD2 SNTB2 SNX10 SNX2 SNX27 SNX29 SOD2 SORT1 SOX4 SP140 SP140L SPART SPEF2 SPG21 SPI1 SPINT2 SPN SPOCK2 SPON2 SPTLC2 SRGAP2 SRGN SRI SRP14 SRSF2 SSBP3 SSBP4 SSR2 ST6GAL1 ST6GALNAC6 STAB1 STAG2 STAT2 STAT4 STAT6 STK10 STK17A STK17B STMN1 STMP1 STOM STX11 STX7 STXBP2 SULF2 SULT1A1 SUN2 SVIP SYK SYNE1 SYNE2 SYNGR2 SYNRG SYT11 SYTL1 SYTL2 SYTL3 TAF10 TAF7 TALDO1 TAP1 TAPBP TBC1D10C TBC1D9 TBX21 TBXAS1 TC2N TCF4 TCF7L2 TCIRG1 TCTN3 TENT5A TERF1 TES TET2 TFDP2 TFEC TGFB1 TGFBI TGFBR3 THEM4 THEMIS THEMIS2 THOC3 THUMPD1 TIAM1 TIMM8B TIMP1 TIMP2 TKT TLE5 TLR1 TLR2 TLR4 TLR8 TM9SF2 TMA7 TMC6 TMC8 TMEM109 TMEM154 TMEM167A TMEM170B TMEM176A TMEM176B TMEM181 TMEM205 TMEM219 TMEM35B TMEM63A TMPO TMT1A TNFAIP2 TNFRSF18 TNFRSF1A TNFRSF1B TNFSF10 TNFSF13 TNFSF13B TNFSF14 TNIK TOMM5 TOMM7 TPI1 TPP1 TPST2 TRADD TRAF3IP3 TRAPPC5 TREM1 TRIM8 TRIOBP TRIR TRMT1 TSEN54 TSPAN2 TSPAN32 TSPO TSR2 TTC38 TTC39C TTYH3 TUBA1A TUBA4A TUT4 TUT7 TXNIP TYMP TYROBP UBB UBE2D1 UBE2D3 UBE2I UBE2V1 UBXN11 UNC93B1 USP15 USP28 UTRN UVRAG VAMP2 VAMP3 VAMP8 VASP VAV3 VCAN VIM VMP1 VNN2 VPS13A VPS35 VSIR VSTM1 WARS1 WAS WASF2 WASHC4 WSB1 XBP1 XCL1 XCL2 XRN2 YBX1 YBX3 YPEL1 YPEL2 YWHAE YWHAH YWHAQ ZAP70 ZBTB38 ZBTB44 ZBTB7A ZC3HAV1 ZDHHC7 ZFAND5 ZFHX3 ZFP36 ZFP36L1 ZFP36L2 ZFYVE16 ZFYVE28 ZMIZ1 ZNF106 ZNF217 ZNF22 ZNF276 ZNF32 ZNF365 ZNF385A ZNF467 ZNF600 ZNF626 ZNF683 ZNF827 ZNF831 ZSWIM6 ZYX
Column: pnas.2221007120.sd06.xlsx-terminal_effector_CD4-Unnamed_0
Caption: Dataset S06 (XLSX)  Click here for additional data file

Paper: PMC10293805 (part 17 of 24)
